Source: Rummagene, which extracts columns of genes from supplementary tables. Genes are given as human symbols even where the study used another organism, and not in the table's order.

Genes (11): CD8A CD19 IL4 IL2 CD14 IL13 CD69 LAMP1 CD4 CXCR5 NCAM1
Column: 43856_2025_1147_MOESM1_ESM.pdf-0-Marker

Paper: PMC12460762
